Gene lists read by software from the paper's tables and supplementary files (Rummagene). Names were converted to human gene symbols, whatever the organism studied; row order is not kept.

Genes (8): C12orf57, C2, C3, C4A, C5, C6, C7, C9
Column: molecules-28-07014.nxml--Sample
Caption: (Amazon and Etsy). The product labels of these samples contained the information listed in **Table 4**  Available information on commercial blue lotus productsC1C2C3C4C5C6C7C8C9C10C11

Paper: PMC10609367
